Paper: PMC9601242
Gene lists read by software from the paper's tables and supplementary files (Rummagene). Names were converted to human gene symbols, whatever the organism studied; row order is not kept.

Column: diagnostics-12-02497.nxml--Gene_Description
Caption: with RC tears were identified in the order of lowest to highest p values (**Table 2**)  Identified candidates of genetic variants associated with RC patientsLAIR2CRIPAKRESTOR7G3C1QTNF6NOA1PABPC3CES1TCF3GLIPR2DOC2ALILRB3SLC16A7PFASLHX1LHX9ACTR1AACSM2A
Genes (17): ACSM2A ACTR1A C1QTNF6 CES1 DOC2A GLIPR2 LAIR2 LHX1 LHX9 LILRB3 NOA1 OR7G3 PABPC3 PFAS REST SLC16A7 TCF3
